Paper: PMC7212416
Source: Rummagene, which extracts columns of genes from supplementary tables. Genes are given as human symbols even where the study used another organism, and not in the table's order.

Column: fphys-11-00380.nxml--Node
Caption: the network, described in the synchronous framework by xi(t), xi(t + 1), xi(t + **2**)  Compacted rules and steady states associated to differentiation to functional cell subsets: Th1, Th2, Treg, and Th17IL12eIFNGeTBETIFNGIL4eGATA3IL4TGFBeIL10eFOXP3IL10TGFBIL21eRORGTIL21IL17
Genes (9): GATA3, IL10, FOXP3, TGFB1, IL21, IL4, TBX21, IL17A, IFNG
